Gene lists read by software from the paper's tables and supplementary files (Rummagene). Names were converted to human gene symbols, whatever the organism studied; row order is not kept.

Genes (10): CDK7, CDKN2AIP, MAPK1, CASP9, CDK2, CCNK, TP53, EGR1, CDKN1A, BCL2L1
Column: ijms-24-15922.nxml--Gene_ID
Caption: studies revealed higher binding efficiency and dominant bond interactions between the compounds and proteins (**Table 2**)  The docking analysis results, portraying the binding energy score and amino acids interacting between the bondsEGR1PSSTRMAPK1CCNKCASP9BCL2L1CDK7CDK2N1ACDKN1ACDK2P53

Genes (10): CDK2, TP53, CDK7, EGR1, STATH, MAPK1, CASP9, BCL2L1, CDKN1A, CCNK
Column: ijms-24-15922.nxml--Interacting_Protein

Paper: PMC10647710
